Paper: PMC9006875
Gene lists read by software from the paper's tables and supplementary files (Rummagene). Names were converted to human gene symbols, whatever the organism studied; row order is not kept.

Column: fmicb-13-829218.nxml--Primers
Caption: and HBR primers. Each PCR fragment contained a matched homologous arm sequence (19–22 bp; **Table 1**)  Primers used in this studyF1F2F3F4F5F6F7F8HBFCMVFNF
Genes (7): F5, F2, F7, F3, ATP5PF, F8, NFASC
